Paper: PMC3925564
Gene lists read by software from the paper's tables and supplementary files (Rummagene). Names were converted to human gene symbols, whatever the organism studied; row order is not kept.

Column: TSWJ2014-560962.nxml--Formulation
Caption: that drug content was increased with increase in drug polymer ratio (1 : 5) (**Table 2**)  % yield, encapsulation efficiency, and drug content of various formulationsF1F2F3F4F5F6F7F8
Genes (6): F3, F8, F7, F2, ATP5PF, F5
